Paper: PMC5670244 (part 15 of 24)
Source: Rummagene, which extracts columns of genes from supplementary tables. Genes are given as human symbols even where the study used another organism, and not in the table's order.

Column: 41598_2017_15221_MOESM6_ESM.xlsx-GlattOut-Unnamed_133
Caption: The constructed network contained 21**5**  Supplementary Table 5
Genes (477): TTYH3 RASSF3 LTV1 TEFM RGS19 SMAD3 ZNF780B MIMS1 ZNF337 FPR1 KIF20B THRAP3 STAM2 INPP5F H3C4 USP14 IL1R1 LPIN1 TAF1A ZBTB7B REXO4 FOXO3 XRCC5 SOCS4 DCAF17 SETX HECW2 USP37 SNAP23 METTL16 ZNF296 RFC4 WDR43 MPHOSPH10 SVIL RAB33B CTBP2 RARG KIF22 SACS MAP2K3 RAD50 NFE2 KRABD5 DPEP2 RPL31 ST6GALNAC2 KIFBP RP2 ITPRID2 VMP1 MOB3A RFX2 RSAD1 PPIF HCAR2 GIMAP6 MYD88 ZNF383 RAB11FIP1 OAZ2 WAC UXS1 ZNF213 NAP1L2 UTP23 RHOG KLHL20 STRN3 PLSCR3 LRP10 SLC38A1 LPGAT1 YIPF3 MAPRE3 PFDN6 OSBPL2 UBAP2 PRR14 NCF4 EXOC3 YKT6 CEP126 NDUFAF4 HEBP2 GSTCD PTPRE RUFY2 TUT7 SGSM3 YARS2 ZNF614 ZNF20 ZFYVE16 TTC33 CYB5B ZFP36L1 MRPS31 DDHD2 TNFRSF10C NFYA TMC6 UTP15 TNFRSF1A FAM53C PRPF19 SEC22A ZNF45 TGOLN2 STK35 TMF1 ZNF22 KLF6 MUL1 TMEM97 ZNF566 WHR1 SLC15A3 ITPRIP POLD2 TMEM164 PPP1R12B LILRA6 HNRNPH1 PPP2R1B ZNF568 DOK3 PSMD6 MRPL3 SPAG7 IARS1 TIMM17A GLT1D1 VASP SHOC2 PPP2CA SMC2 HCK SPOPL SLC25A44 MNAT1 TFE3 ZNF680 DBT OPTN TMEM156 RASGRP4 NOLC1 MOB1A SETD1A GUF1 SFXN1 VPS8 PAIP2 WDR4 BLTP3A TANK MANSC1 KPNB1 FKBP8 TAOK3 FMNL3 CDC23 NCF2 DPH2 TSC22D4 SRPRA TMED3 TYW3 OGFR TAPBP POLD1 NLRP12 RNF149 OSBPL11 TOP3A ATOSB H3-3B ZNF691 USP36 ZFP64 RIPK1 USP9Y TRIM59 PILRA SPRYD4 HRH2 GLUL UIMC1 MYL12B NAA15 WDR26 NFE2L2 YTHDF3 SSR4 RPS14 ZNF181 KDM1B QTRT1 SEC14L1 MXD1 NUP160 ZNF561 FRMD8 TAF6L PSMD13 GRB2 IER3IP1 CPEB4 FGD3 ITFG2 KRAS NKIRAS2 SBNO2 MED24 NTNG2 RABL2B MYO1F FAM120A NFIL3 PINX1 TCF12 STARD9 PPP3CA MRRF TNRC18 NIN TMEM120A MAN1A2 UBIAD1 TAF4B MRPL1 MPP1 NLRP6 SMARCAL1 LTBR ELOVL5 EXOSC10 OTX1 FTL RSBN1L RRAGD RETREG2 SPIN1 UROD WWP2 TRMT2B TRNAU1AP MCCC1 PHF23 CHST11 ORC5 MARF1 FKTN DCTD RAP1GDS1 PPP1R3B DDX3X SPAG9 PIGL NECAB2 RAF1 GSK3B FBRS S1PR1 RNF144B PARP2 PHF6 PLPPR2 NDEL1 RPSA RPS6KA1 HACD3 NUP133 VAV1 RNF121 ELP1 WDR74 RAB35 SLC22A4 DAZAP2 MBD2 TSEN34 SDF2 EVL TFEB TCEA1 KCNQ5 ZFP30 STAT3 PRKCD KDM2B RPP30 MTMR3 NAB1 TRAM1 NR1H2 UBE2W UBAP1 MARK3 LAMP1 KDM6B MEGF9 NFAM1 MAP4K4 RASSF2 RAD51B THOC5 KIAA0040 SMYD5 ZNF569 IP6K1 SCAPER PELI2 UBA2 RGL2 TRUB1 NEDD9 ZNF800 TRMT61B RASGRF2 COP1 RXYLT1 ZNF267 RPS27 DLG1 GOSR2 NCOA2 ZNF225 FEM1C LRFN1 S100A6 GAB2 GFER SLC50A1 ZNF117 TOPORS TRAF1 PPIL3 TGIF1 KCTD13 ZNF544 MAGEH1 S100A9 STXBP2 UPF1 PPP5C RAB5B DENND3 RPL6 PA2G4 TALDO1 ZDHHC18 SPI1 FTSJ3 CUL3 STX3 TCP11L2 USP12 MOCS2 RALB SPAG1 RAB3D LEO1 ITGB7 JDP2 MIDN ECE1 MSL1 HMGN3 ZNF124 SLC9D1 MRS2 SPATA2L CCAR2 RPS27A SFXN2 MRPL19 TKT NR2C1 MTRR PXN DPF2 DNTTIP1 LY9 DENND5A TNNI2 EXOC8 SLC6A6 ST3GAL2 XPO5 RPS18 WDR89 TBC1D14 STK40 MTMR10 RPS6 PPP2R2A HACE1 MAP3K4 RBAK NT5C2 STX7 RTF1 SLC25A36 PPIP5K1 RIOK1 TBC1D23 PSMC2 LANCL2 PFKFB4 EPS15L1 RASGRP1 SSRP1 SLC2A1 ZNF28 SERPINI1 FLOT2 IFNGR2 TRIP11 KIDINS220 LBR IMP4 ZNF106 CREBZF UFC1 GALNT7 SLC2A4RG ZMIZ1 TDRKH SH3KBP1 PLXDC2 TSPYL2 SIGLEC9 MAPKAPK5 SLC41A3 ZNF333 HIBADH NADK LTB4R TBXA2R CNBP SOS2 TMEM11 SQOR ZNF554 SP3 XKR8 YES1 IL17RA ZC4H2 UBN1 TCERG1 GSAP NCOA1 NOL6 TYK2 RAB7A GSK3A NUMB CNOT3 EXOSC2 EIF2B1 MAPK3 TRIP12 ZNF607 TNPO3 NMT2 RNF145 PPM1B IMMT KMT5B TMEM203 PPM1A RARA SH3BP5L PACSIN2

Column: 41598_2017_15221_MOESM6_ESM.xlsx-GlattOut-Unnamed_135
Caption: The constructed network contained 21**5**  Supplementary Table 5
Genes (459): STAU1 NUP214 PRKCB MOAP1 TTLL1 NCOA1 RAD23B CRK RPS4Y1 PLEKHM1 PPP1R3B DROSHA STX3 TFAP4 RINT1 TNNI2 PAN3 EXTL3 TLE4 NUP50 ZNF45 PRRC2A GBE1 RPS20 SP1 DGCR8 SIDT1 ZNF746 KIF22 TRIM25 NARS2 LASP1 SLC35E1 SELPLG POLR3E SCYL2 FYTTD1 CROT MEGF9 SMAD7 PSMD14 ZNF468 KLHL21 RSKR RASAL3 GIPC1 HS1BP3 RRAGC NMD3 ZNF570 SSRP1 SRSF10 UTP14A NRBF2 SAT1 RTN4IP1 EXOG STRADA UAP1 SMG5 NUMB PELI2 RNF19B MSL1 TRIM4 KDM4B TNFSF10 ZNF420 KIAA0319L CLEC7A NPEPPS VASP NIF3L1 LAT2 KCMF1 HIRIP3 SPN UIMC1 TRAPPC8 RPS27A RPS8 DPF2 PTER TLR8 GSTCD U2AF2 ZNF571 PDLIM7 USP53 KIAA1586 FZD3 TBK1 FMNL1 DYSF IL6R MTERF3 GAB1 DCP1B NAP1L4 INTS7 PSAP OPHN1 SLC25A19 SF3B3 MXD1 RPL7 NOP58 VMA21 NRBP2 NRIP2 ZSWIM6 WDR4 RRM2B WDR26 TSC22D4 SKAP1 TAB3 NECAB2 STXBP2 PPP2R3C ZNF213 RYBP RPL9 DRG2 FTO ZAP70 TUBGCP5 MAGEE1 WASHC4 RNF111 FANCF KIF20B TUBGCP2 TASOR ZNF225 ECI2 PIBF1 TLR1 FHDC1 COG2 MAPKAPK5 ZBTB4 NIPBL YIPF3 SNX10 ZFYVE16 PPM1D SUPT4H1 GSS SOS2 EI24 MAP1LC3B2 NECAP1 MRPL49 SP3 MAML1 TYK2 ZNF717 NADK MANBA USP37 SPRY3 NFE2 RFX1 RAB1A MAEA MME STX11 RASGRP4 NFAM1 MBNL3 HNRNPH1 RTN4 FRAT1 NLRP12 ZYG11B ZBTB9 PCBP4 UBE2B RALBP1 YPEL5 RNF149 NSUN6 PRMT1 GPN1 UBA2 TMCC1 NUP98 GK ICA1L DENND5A SFXN2 SKIL KLHL2 TP53INP1 SEC22C PMPCA SRFBP1 ST6GALNAC6 RXRA ZNF20 FCGRT PMS1 IP6K1 TSEN34 CFAP97 FAM32A MARS2 FBXW8 WDTC1 MYH9 ZRANB2 RASSF2 LRTOMT MRRF TUBE1 SDAD1 PAIP2 DOK3 NDEL1 RP2 MRPL48 NLRP3 RTN3 MLF2 DBT LPAR2 ELP1 STXBP3 NAE1 SPAG9 USP9X PCID2 RCOR1 DENND4C NFIL3 UTP20 POLR1E KRR1 KCNE3 RIMS3 SPAG1 PITPNA ZNF438 N4BP1 TTC3 DDX24 YIPF4 SESN2 PCCA ZDHHC18 RABEP1 SPIN1 ZFP36L1 GLT1D1 MAP1LC3B RAB7A NAA25 FAM53C TIMM17B SPI1 DCAF17 TET3 ZNF707 KDM6B CDH26 KCNQ1 UBIAD1 MTMR3 TFE3 RHOH NOP2 TGFBRAP1 ZNF106 SLAMF6 LRRC25 UBR2 DDIT3 TBL1X ZNF22 MAST3 ZFAND3 PNO1 SUN2 UBE3A ZER1 DCAF1 PTCD3 SHLD2 RAPGEF2 NOD1 HSBP1 TALDO1 HAUS6 SLC19A1 TAX1BP3 TDRD3 USP9Y ZC3H8 TMEM109 FTSJ1 TLCD2 MAP3K3 RAB21 RPS18 PDZD8 DDB2 MTCH1 PHF20L1 TMOD3 INTS2 HCLS1 PTEN RBMS1 PLEKHG3 OTUD5 RGS18 STX6 PPP1R18 TMEM127 ZNF92 NCF2 TRNT1 UNC119 RCAN3 ZNF681 SLC2A3 USP32 UBA5 GIT2 RANBP10 TIMP2 SLAIN2 UBN1 LYST HCFC2 MCPH1 THAP2 GPANK1 PINK1 MEI1 DHTKD1 YWHAQ TMEM138 URGCP MRPS17 NT5C2 UTP15 SPTY2D1 RNASEH1 FLAD1 TELO2 TOE1 CERT1 LETM1 OSBPL2 SH2D3A ABRAXAS1 NCF4 RAB5B PTBP3 RASSF3 GAB2 CYP2R1 RNASEL RPL36A MAGED2 FLII TLE3 RGL2 ZNF235 RAD21 SRSF3 PLPP1 XKR8 NUP133 ZNF319 SLC16A5 ZHX1 ULK3 MAPK13 WDR75 TECPR2 SACS PSMD3 ZBED4 MOCS2 MINDY1 SLC22A4 TMED3 SELENOI HSPA9 GABARAPL1 GMPR2 HAL TAGAP LAMP2 SLC25A15 JPT1 H2BC18 ZNF507 DOCK10 CWC25 EIF2B5 RASSF5 ZNF14 KAT6B THOC2 MRPS35 SNRPD2 PAAF1 HINT3 SDHB PIN4 TOR1A LRRC4 SVIL TCEA1 ZNF385A ZNF146 IPMK KIAA0232 KIF3A VAMP3 TARBP1 RIOK1 IKBKG RAMAC PPP4R2 ZNF200 ZNF34 MRPL3 IDS MAP7D3 ERAL1 RBBP7 SMNDC1 TBCB TM2D2 INKA2 SCP2 TNFRSF1A SLC39A14 ZBTB1 ZNF280D SPRYD4 RER1 IQSEC1 TAB2 POLR3H RWDD2B LRP10 SLC41A3 MICAL1 OXSM RARS1 SHOC2 SHMT2 TMLHE

Column: 41598_2017_15221_MOESM6_ESM.xlsx-GlattOut-Unnamed_137
Caption: The constructed network contained 21**5**  Supplementary Table 5
Genes (445): USP9Y SS18 KCNQ5 SUV39H1 BLTP3B WIPF2 FASTKD2 TMEM97 VPS4B PRDM8 DCAF16 SLC39A8 UBA2 TMEM229B GMIP EXOG GNG10 SCMH1 MANBAL TMEM164 KCNJ15 STXBP5 CTBS EDEM2 RTTN NOM1 NADK TFE3 RPGRIP1L RTN3 MINDY1 TC2N PTMA TP53I11 ENTR1 RNF149 UTP20 NSUN2 SP1 KIAA0753 KRCC1 ZFP36 TRIP12 SSB LEO1 ZNF281 RNF126 PPM1B SEC14L1 U2AF2 TMEM106C ZNF623 LBR TNFRSF1B TSLIG3B PGD RPGR ICE2 GART TNFRSF1A SFMBT1 TIPE2 RAD21 WDR3 UBE2N RPS4X DOK3 COIL MARK2 TOR1A HNRNPA1L2 PDPK1 WDPCP GMPR2 ZNF354A TOPORS NMT2 TPD52L2 COP1 SRPK2 STRADA IFFO2 RGS2 MED25 OAZ2 SMG7 SDHB RPS12 SNRPC LMBRD1 EHBP1L1 SF3A3 PSMG3 YTHDF3 MRPL9 SLC2A4RG ZNF91 ZNF510 IFITM2 THOC5 ZNF235 NFE2 CDK8 MIDN DYNLT1 FGD3 ZNF285 TANC2 VCAN GABARAPL2 IFNGR2 TMCC3 HLX METTL16 SLC25A35 TRIM25 ITCH PRMT7 MAPKAP1 MBD6 USP12 HECA MLX UBE4B SMARCAL1 THAP7 SLC25A26 ST3GAL2 LRG1 KIAA2013 NTNG2 ATOSB MATR3 UBR7 STAT3 LSM11 MRPL42 NFAM1 HPS4 KRR1 TADA1 RHOH PKN2 NFIL3 ZNF827 SUPV3L1 PPIL2 UBTF MRPS35 IST1 PPIA NSMCE3 ZC3H14 LRRC40 TCP11L2 ULK1 EIF2B1 MOB3A AREL1 IDS PLEKHO2 SMPD4 RAB7A RHOA PES1 GLIPR1 NUCLEOLIN SLC38A5 MRPL3 MXD1 FHIP2A POLG2 ZNF28 STAU1 PRKACB TAB2 RMND1 USP36 ZNF18 KIAA0232 SLC37A3 NDUFB1 SLC25A38 TLR1 PMS1 ZER1 ELP3 PLPPR2 TMX2 RAP1A THUMPD3 RAB5A SLC5A6 NCF2 SETD1B MAP1LC3B2 MAP3K2 DCAF1 MRPS27 USP32 SLC36A1 UBASH3A SKA2 TOP1 TRUB2 SPI1 WDTC1 OGFR PECAM1 NOC3L SETMAR ST6GALNAC3 DDX3X TRPC4AP MPZL3 POLR2M TTC21B UBXN8 SIGIRR RPS27 IP6K1 QTMAN HNRNPH2 FAHD2A GLT1D1 DHTKD1 SH3BP5L ZNF320 NIF3L1 PAF1 PPHLN1 MYO1F ZMYM3 SPTBN1 FCGRT UBAP1 GDAP2 RWDD1 H3C4 NUP54 KLHL2 MOV10 RPL10A POLR3C RNF24 RPSA MBOAT7 TUBGCP5 ZNF514 SDCBP RANBP6 TGFBRAP1 STXBP2 ZNF76 EIF4E3 RBM22 PRRC2A LRPPRC ZNF267 DCUN1D5 SH3GL1 TMEM102 PTPDC1 HMGN3 TMEM120A PURB MAP2K3 USP4 GAB2 ZFYVE16 KLHL8 HCK IL6R STX3 RXRA TAF9 TMEM214 UBE2R2 IARS1 TUBG2 KDM6B SERINC1 CUEDC1 FYCO1 PACSIN2 TOMM40 INKA2 TMX3 URGCP ZNF420 RNF146 SELL PSMG2 ZNF568 SRSF4 FRA10AC1 SNU13 HEBP2 YPEL3 GIT2 TRAM1 NRBF2 RRAGD RALB WAS PPP5C MED18 NAA40 DLG1 IQSEC1 LIPT1 VEGFB ITGAX TMEM9B PFKFB4 TMCC1 IRS2 NUMB NDUFAF4 PSME3 NCBP2 STRN LAMP2 FPGS NPM1 PCNX1 MYH9 TMEM223 RAB3D TMEM43 MCPH1 MANBA GPALPP1 KLF12 MAP3K5 PPIP5K1 HSPA6 NPEPPS OGA OSBPL2 TECPR2 SNAP23 ZFAND1 DIP2B TMEM106B NME2 SNRPN RAC1 PRKCD UBE2V2 ZNF644 GCA SPOPL RASSF2 SPAG9 RBM45 FMNL1 INTS2 ZNF658 GPSM3 MRS2 OSGEPL1 RPS7 ITPRID2 THYN1 DDX47 NUP210 ZNF22 RASSF3 NARS2 ERCC1 NAA15 ZNF302 SMARCAD1 YPEL5 UFD1 TET2 ZNF75A NUP98 SUPT16H CLIC1 COX10 MSN TBC1D10B LSG1 RPL39 NUP214 ZNF146 NEDD9 PTBP3 PNPLA8 ZNF746 DBNL NOP2 PPP3CA MYO9B SMYD5 RC3H1 MAPK3 RARG SBF2 EIF2B5 PMPCB PCSK7 SP3 SLC26A2 LRBA RNF220 ZZZ3 SQOR ITGA5 SCP2 VASP RAB1B SIGLEC9 POLR3A STARD7 RPS20 DDHD1 RCN2 RRM2B FBXO21 RASGRP4 LILRA2 RNF130 MARK3 NDEL1 GOSR2 YAE1 KRABD5 RAB11A SLC15A3 RAB2A TMEM134 PDP2 TAGLN2 UBE2B EXOSC10 TGFB3 STAG2 SELPLG RHOG LRWD1 CXCR1 RICTOR

Column: 41598_2017_15221_MOESM6_ESM.xlsx-GlattOut-Unnamed_139
Caption: The constructed network contained 21**5**  Supplementary Table 5
Genes (445): IFITM2 MAK16 FAM131A HINT2 ZNF20 DDX3X TMEM127 RBPJ TNRC18 RHOB PIP4P2 NIPAL3 TNNI2 NFIL3 INMT TSPYL2 PDHX MKRN1 WDR43 SNX13 IL6R R3HCC1 GIMAP7 TMCC1 LUZP1 MECR MTAP TMUB2 UBAP1 MESD RAB43 LRRC40 FUBP1 BLTP3B DEDD TMEM161A NCOA1 GNAI2 VMA21 RCOR1 FAM53C ZNF641 GAB1 SPI1 TPD52L2 NUP98 MRPL50 SPIN4 KLHL2 RAD23B TRIM23 YIPF3 STX12 LGALSL RPS23 CPD UBA2 TNFAIP8 NCF4 KIF3A RNASEH1 PRMT7 PTEN HCAR2 PFKFB4 SLC38A1 POLH SOD1 ELL SF3B6 SLC35D1 MTMR3 ZNF420 NUCLEOLIN NRBP1 HSPA6 OSBPL11 ZNF408 UNC119 MED25 FASTKD2 DPEP2 RPL5 UBXN2B SEC22A PAK2 FGD3 PAIP2B GMEB1 RPS14 TFB2M MMP25 FCAR SELL TAOK3 ROPN1L UBE2B GLT1D1 TECR MBD6 TRIM8 MAML1 MAP4K4 ATOSB KIF20B PNPLA2 SOCS4 NKRF PDCL3 JRK ZNF267 DDX18 PELO SYK MAU2 KIF3C SVIL MAP3K4 SAP30BP SNX10 RPUSD4 USP11 SHQ1 FBRS UTP14A PBX2 RYBP ULK3 GLIPR2 ICAM3 RBM22 UBXN4 RPS4Y1 NDUFB8 MAP2K3 ZNF3 U2SURP TLE3 TMBIM4 RECK CUL3 VMP1 RASSF2 GNG10 USP54 PHC2 IFNGR2 SPAG7 PWP2 TMEM135 SDCBP SYNCRIP SP3 METTL18 TTC31 SAMD4B ST3GAL4 ZNF562 PGK1 MED10 IL17RA HMG20A UFL1 LRCH4 VGLL4 PXN GATC LMBRD1 NSUN7 ITPRIP RNF111 NDUFB6 STX3 TMEM134 SEMA4B METTL17 SNRPD2 TFE3 RECQL ODF2L MARK2 RAB5B LTV1 FKBP8 TLR1 MRTFB TMEM43 RNF185 KPNA5 NOLC1 PACSIN2 MLH1 KDM6A ZNF32 GDE1 ST6GAL1 ZZZ3 RPL27A ZWILCH KPNA4 HSDL2 NLRP6 PLEKHM3 RANBP6 DDX50 HSPA1A MAP2K4 MRPS9 RAB18 PRKCQ TBC1D30 MYO1F DIMT1 PREX1 MED13 TMPPE LANCL1 EIF2B4 STXBP5 TPCN2 TAOK1 IER3IP1 HMGN3 RASSF3 PRKCD PPP1R18 CXCR2 MAPK1 N4BP1 FBXO25 USO1 RPS27A WAS GRB2 HPS4 SLC19A1 ADGRG3 ZNF331 STAM2 H3-3B PPP4C ERGIC2 XPO5 OPA1 DNTTIP1 USP32 KCTD9 SPG11 SLC44A2 INKA2 SSBP1 SLC39A1 NOP56 DMAP1 NOL10 RIC3 NSUN2 FOXO4 YTHDC2 LPXN SNX18 ULK1 RELT HSPA9 TMEM237 PKN2 RAP2C ZNF510 NUCKS1 SMYD5 PHF14 WDR46 PTPMT1 COPS4 POLD2 XPO4 NOL11 TLCD5 ZNF512 SERTAD3 IQSEC1 SPRYD4 ZFYVE16 PPM1A ITPKC WWP2 EID1 RUVBL1 RGS18 PINX1 ZUP1 WDR6 FTSJ1 RPL13A TM9SF1 ZNF706 SLAMF6 UFC1 RP2 ETV6 GABARAPL2 NR2C2AP NUMB RABGEF1 NIPA1 PSENEN SKA2 UBE2H ZNF146 USP12 KRI1 FCRL3 SUPT16H NOP53 CUZD1 SIRT2 SEMA4A CMTM1 MTIF2 PCYT2 OSBPL2 NEK7 RNF26 PTK2B NHLRC3 GCA KLHL21 SHMT2 PURA ZNF646 MCCC2 ZNF124 RCN2 STX6 IFNGR1 DCAF1 SLC39A10 SHOC2 LAMTOR3 NACC2 SFXN1 MAN1A2 SCMH1 SLC12A6 ZNF570 QKI NFAM1 TXN TMCC3 HEATR1 JAK1 DDHD2 H2BC18 TPRG1L NTHL1 PAFAH1B2 TALDO1 GATAD2A RAB7A PTBP3 FOLR3 TOP1 THUMPD2 NAA25 HNRNPH1 ZNF586 VDR ADGRE3 NOP58 SSR4 RXRA ZNF681 PPP1R12A SPOPL TMEM214 RC3H1 LYST STAT6 RASGRP4 RASGRP2 TRNAU1AP STAT3 MRPS23 NEIL2 PPP3CC DYSF SSBP4 STX10 TXNRD1 PDPK1 ZFP36L1 NFE2L1 SUN1 WDFY3 XPO6 WWP1 PRRC2A TREML2 CDKAL1 MPP1 EIF2B5 EIF3B ORMDL3 SLC2A4RG TNFRSF1A MAPKAPK2 FAR1 UBA1 KIAA0319L MEGF9 ZBTB7B TAF1B KDM4C RNF19B NIT2 MBP FASTKD4 UBE2N DCAF17 KDM4B NDUFB3 TSLIG3A STXBP2 SCAMP3 SP1 TGOLN2 ZNF746 NEDD9 NCF2 EGLN2 ZNF738 TAF6L RNF14 LPIN1 FMNL1 MSN DNAJC2 PCGF6 SMCHD1 TP53I13 SDR39U1 SIKE1 PPM1F ZAP70 TIMP2

Column: 41598_2017_15221_MOESM6_ESM.xlsx-GlattOut-Unnamed_141
Caption: The constructed network contained 21**5**  Supplementary Table 5
Genes (429): IL1RN URGCP NBR1 RHOA KAT8 QTRT1 HTATSF1 ZNF582 MAP3K3 TRAF6 ELP1 CEMIP2 DENND3 FMNL1 WDR46 PADI2 UBIAD1 ZC3H8 SGK1 SAT1 UPF1 RNF24 SRSF8 MAP2K4 LBR DOCK5 KLHL2 RASSF3 INMT TMEM164 TAOK3 KIAA0232 TLE4 HCLS1 MCCC2 RAB7A RAF1 LILRB5 PAN2 SLC30A4 SBNO2 UBE2B VDAC3 FAM53C IMPDH1 EIF1AX GIMAP6 TMEM234 MXD1 UBE2H NPEPPS DIS3L2 RAD23B MIMS1 PGAP6 RBM45 SMG5 SLC38A1 ZNF746 E2F3 SP3 PCBP1 VMP1 LATS2 TRAM1 PDCL3 RAD23A MTAP PTP4A3 NFIC MAEA PSMB3 PAK2 SYNJ1 GSK3B RPS6 SPAG16 TMEM97 UNC13D USP53 MIOS PNRC1 ZBTB4 TMEM223 SFT2D1 ISL2 PXN RHOH SRPK1 HACE1 NDEL1 IFT54 TATDN1 SH3BP2 PRKACB YTHDF3 UHRF2 ZFP36L1 HSPA9 GNB4 PDLIM7 ZNF525 MMAA TLR4 ROBO3 REPS2 PREX1 MIER1 TIMM50 PRPS1 NSUN2 TUBA1A RALBP1 IMMT TTLL1 PPP1R12A DOK3 CPEB4 GFER LRP10 RXRA FANCF NEMP1 NOM1 H3-3B RMND5A DNAJA3 FGD4 LPIN1 PELO NFE2L2 RAD51C SUCLA2 TRIM33 SRRD NKAP PCCA RPL6 GCFC2 SLC19A1 PPM1A SPAST HAL KRR1 ZRANB1 SIGLEC5 SLC25A32 RTN3 SH3BP5L NFAM1 RARS1 ZNF691 SLU7 EXOC8 H2AC18 ZHX1 FCGRT TMCO4 NUP205 TMEM59 STAG2 PIP4P2 ELOVL5 FBXO25 KPNA1 SNX13 PTGS2 NINJ1 TMEM41A SAMM50 UBE3A UFM1 ZNF92 NKIRAS2 MBNL3 IFITM2 STAG1 STX7 RECK EIF2B5 DNAAF10 PHLDB2 DCK NGDN KDM6B SLC45A4 GTPBP3 PROSER1 STOML2 UFC1 TNFRSF10C DEF8 YARS1 MARS2 NLRP12 SERPINB1 NECAB2 U2SURP ZWILCH RPS4X GOLGA2 SLC11A2 SSBP3 NBEAL2 GDI1 MESD RPL3 CYP2U1 TTC39B UBXN8 KDM4B LARS1 PSMA5 NRBF2 STAT5A TMEM203 WBP2 SEL1L SVIP ITGB1BP1 YPEL5 FES MAPK3 PELI1 MTMR3 MAP3K5 SEC14L1 FBXO4 SORL1 ZBTB40 MRPL46 POLA1 RPS6KA1 CMTM6 RIOK1 ORC5 ZNF519 NFIL3 KRABD5 GNAI2 OSBPL2 FRMD8 TRIM39 TBC1D8B H2AZ1 POLR3H ROCK1 SIRT7 RAB1A LSP1 METTL16 MYO1F XPO6 SNRNP40 RPL27A VPS13A NIPSNAP1 MRPS27 ZC4H2 TGFA GAB1 ULK1 NAIF1 COPS8 RPL10A TOMM70 HLA-E MNT RCOR1 TSEN15 IFNGR2 TMEM192 LRTOMT FLII EXD2 COP1 SMARCAD1 SUN1 OFD1 NLRC3 PTEN ZNF569 DDX55 SLC15A3 SNRPN STX3 ZNF687 KDM5D N4BP1 S100A9 RAB5A MTMR14 OSBPL3 LAMTOR1 MYH9 MCM3 YPEL3 ELMO1 ZDHHC18 SPICE1 SPRY3 TBCK HSDL2 TOR1A POLR3A STXBP2 PGLYRP1 CDC50A GLT1D1 IQSEC1 RPS27 KIAA0586 DAZAP2 ZDHHC12 NDUFA5 PPP2R5A TBL1X GABARAPL1 ELL LACTB MAST3 HINT3 RRM2B ZNF251 SLC25A26 DENND5A TAF3 TMPO SCAF1 TMEM33 POC5 KIF13A LILRA6 PHF21A UBAP1 FBXO33 LAMP2 YIPF6 WARS2 UTP18 CXCR2 OTUD6B RPS20 PLAC8 USP4 UHMK1 ZGPAT ZNF778 ZNF175 RRP8 ZFP62 SUPT4H1 MFSD8 MTA2 NUAK2 HS1BP3 NOP58 SPOPL IDS GGA2 ZBTB25 MAPKAPK5 TLR8 MOB3A ENTPD5 TREM1 TNFRSF12A MBOAT7 OSTM1 SH2D3A MAPK1 MKRN1 RRP1B DDX24 POLR2A NSUN7 SEC22A VAMP3 CMTR2 IFT74 SLC6A6 TFE3 ZAP70 GCA NCOA1 THUMPD1 NLRP6 SLC39A10 SEC24D ZNF780B SPTLC1 DDX47 MBD6 WDFY3 ZRANB2 ELP2 RP2 VPS4B TXNL4B DROSHA FBLIM1 PGAP3 NOLC1 TFAP4 LRRC40 UBE4B KBTBD2 SDCBP MARK2 RELT LRBA SIPA1L1 MME METTL3 USP9Y FRAT1 NUDCD1 MED10 MRPL9 PPP4R1 TPD52L2 YIPF3 RHOG RGMB NUP98 CEACAM3 PREPL LRFN1 ZFP36L2

Column: 41598_2017_15221_MOESM6_ESM.xlsx-GlattOut-Unnamed_143
Caption: The constructed network contained 21**5**  Supplementary Table 5
Genes (414): SAMD10 DEDD2 PELI2 ELP4 PINK1 RNF149 RPS4Y1 INTS2 RHOA SLC25A25 TRIM68 RPL7 ZNF672 PSMC2 PRKACA MVP FBXO21 NFATC2IP PTP4A1 SLC44A2 MNDA FXR2 DCAF1 KREMEN1 P2RY13 SMYD5 PLCXD2 TOPORS TRNT1 UBA3 MTREX SH3KBP1 RNF19B GNAI2 SUSD6 WDR3 STX3 TAOK3 PCBP2 RNASEH2B NPM1 MAN2A2 RBAK FCHO1 ZCRB1 TRAF6 YIPF3 PSMD13 LRWD1 NUP35 FLAD1 STXBP5 RAC1 ZFPL1 DPH7 GALNT7 RASGRP4 PPM1A ZNF10 LAMP2 ZNF721 SAP30L RSBN1L WDTC1 POLR2K SRP54 ZDHHC18 RPL3 SH3PXD2A PGK1 NKRF ISG20L2 ZBTB4 PIK3CD UBAP1 TCF7 LSS FLOT2 TNPO3 KMT2E DYSF SLC22A15 ZNF777 ZNF92 TRIP12 NCOA1 WAC ROCK1 TRAP1 MBD6 R3HDM4 TOE1 ZNF461 MRS2 NUP54 MBOAT7 USP9Y MRPS18B KIF1B STAG2 FKBP9 CREB5 PPP1R11 DCUN1D4 GPAM ZSCAN12 SLC9D1 NUMB HTATIP2 RAB5A TMEM38B SPAG9 SMC5 SLA MXD1 UFD1 STAT5B SEMA4B PHC2 DNAJC30 LETM1 TBC1D10B JPT1 MIER3 TRIOBP GIT2 TMEM192 HACD3 ZFP30 TLR1 ZNF384 DOK3 SQOR NFAM1 ZNF416 POGLUT3 MAPK1 MRPS30 MYH11 MRPL19 POLR3D WDR59 PXN NDRG1 HLA-DPB1 DCP2 NSMCE3 WDPCP UPRT SDC2 SNRPA RPS6KA5 MAU2 LRRC40 RGS19 UROS SLCO3A1 TLR8 SLC6A6 SLC25A38 NUDCD3 MTR IER3IP1 NDUFAF4 HAUS4 SPRY3 MKRN1 SDCBP SYNJ1 MRPS9 FZD3 LAMTOR3 DENND5A GABARAPL2 PTCD3 NOP2 MAP3K2 MCM3 ZNF25 CDC50A RALGAPA2 TM6SF1 PRMT1 GLO1 RPL35 TNFRSF1A TRMT6 SP4 FGD3 RFFL LAT PAIP2 SNX25 IFT20 LRIG1 DGAT2 OSBPL2 TM9SF2 TYW3 MEFV PHF21A HNRNPH1 IL6R PAK1 OS9 LAX1 PAQR3 WAS KDM2A HYCC2 WEE1 MIS18A JDP2 STARD9 UBAC1 TRIM4 MAPK14 IFNGR2 MARK2 JADE2 SNRPC PLPPR2 PCNX1 DISP1 MSTO1 EXOG IP6K1 EIF2AK3 STAT4 SAMD4B PTPN12 TRAF5 MTF1 NCOA2 SEMA4F PLEKHO2 ADGRE3 UBR2 ZNF485 VASP ZNF275 PURA RORA PRPF39 NOL11 TMEM43 NEMP2 XPNPEP1 KPNA1 PKN2 RAD21 SACS THUMPD1 MYO9B OSTF1 PPIF GCLC PRKAR1A IKZF4 ZNF644 TNNI2 LAS1L NCF2 RPS21 POLR2M METTL18 REM2 DIMT1 NSUN7 RIT1 FUT7 RAB5B SPAG16 MTX2 PTPRE GGA2 HAL ST3GAL4 NLRC3 CYB5R4 GOSR2 TUBG2 SLC67A1 TTC31 METTL16 VMP1 TMCO6 TAF5L EDEM2 CFAP97 NOM1 TRIM59 NUP210 ZNF594 DDX47 PARP3 TAF1B PANX2 SPPL2B NQO2 EIF1B SLC38A6 SMCHD1 SUPT4H1 RBMS1 NT5C2 TNIP1 GIMAP6 HDAC6 PGM1 NUFIP1 NOLC1 H3-3B RFX1 SCAF11 PRPF31 FMNL1 SPI1 DEDD RGS2 LRRC25 KMT5B MAPKAPK5 TSLIG3A MINDY1 TALDO1 SHQ1 KDM6B LEO1 TAB2 MINPP1 RTN4IP1 COP1 SRSF1 USP4 SF3B6 ZMAT5 MOB3A ZNF213 NOTCH1 USP24 MAP4K4 RPS12 SLC9A1 TMEM88 ELF2 RPS15 TMEM201 YTHDC2 KDM5B RP2 MAGED1 TMEM97 LTV1 ZBTB39 WARS2 COX10 NGDN ZFYVE16 NIT2 OSGEP UPF1 TMEM59 RBMX SETD1B DBNL UBXN2B TPD52L2 TCF20 TMEM223 TAF10 PACSIN2 UBE2Q2 SLC25A36 NAA15 UBXN4 SUN1 NDUFA5 NRIP2 SUGT1 ELP3 STXBP2 ZCCHC4 TFAP4 UNC119 RAPGEF2 IFRD1 STK38L ORC3 LAMTOR1 LASP1 GORAB VCAN MCPH1 RHPN1 PHF12 NUCLEOLIN GNL1 RASSF2 TMEM33 NLRP3 POLR1E HEATR6 RPS7 RPS27A EXOSC10 OSGEPL1 TSEN34 CFLAR HCLS1 UBE2B FRAT2 ELP1 USP32

Column: 41598_2017_15221_MOESM6_ESM.xlsx-GlattOut-Unnamed_145
Caption: The constructed network contained 21**5**  Supplementary Table 5
Genes (416): TALDO1 USP37 SORL1 NCF2 NFIC PACSIN2 MBD6 VASP SPIN1 KMT5B MKRN1 RNF145 PGK1 MAP3K2 TAF3 TMEM237 RPL9 NUP205 NOM1 FES MEFV RPS19 NTHL1 TMED3 TRIM33 IFRD1 SAT1 KIAA0232 HNRNPA1 IP6K1 ELK4 TMEM86B VPS36 ZSWIM6 RFTN1 MARK2 RHOH UBN1 XPO6 WDR1 MPRIP NUAK2 PUS1 SLC35A2 BLTP3B PRMT7 ZWILCH RTL6 IL17RA EDEM2 ITPRIP GIT2 LYST RPS27A RPL35 DNTTIP1 LLPH UIMC1 TMEM43 PINX1 SLC11A1 MGAM MSL1 TM9SF1 OSBPL2 PMS1 WAS USP16 LIMK2 SELENOT FOXO3 ZNF512 DUSP1 NSD3 XRCC6 RASSF2 FCGRT HNRNPK FNIP1 RTTN DDHD2 RASGRP1 MYL6 NOC3L YWHAB TMEM161B TET2 GALT VAMP4 CHST15 MCCC2 IRAG1 SLC25A36 ELP3 COX11 PTPRE NAA15 PLPPR2 TXNL4B TOMM7 PCBP1 ENTPD1 NOP58 SH3BP2 TAX1BP1 PPP1R15B ZNF675 POP5 CMTR2 TREM1 USP32 FTL N4BP1 GMIP ZC3H12B LBR LRP10 SELPLG RASSF3 NDUFAF1 MESD PIK3CD GLIPR2 SURF2 SNX24 TAB2 MNAT1 PHF19 SLC19A1 MBNL3 SCAMP3 DPH2 ZNF232 PHB1 ZNF800 NDEL1 SPTBN1 EPS15L1 RNF170 RTN4IP1 DENND11 RGS19 TRIP4 PAIP2 TMEM59 FLI1 PHF21A UPF2 JMY RORA IKZF3 TRIB2 SNRPN KIF20B RAB27A PARP15 PHOSPHO1 QPCT DENND5A SHOC2 LAMP2 XPA MBOAT7 WAPL TSC22D4 LPAR2 PPP1R9B ZFYVE27 MRFAP1 TAF10 GGA3 TP53INP1 SPRYD4 OGFOD1 PAICS SERPINH1 NAIF1 UBXN2B ZNF649 SYNJ1 RAD21 TOPORS PXN PAN3 TRUB1 ZFP36L1 PAK2 GNS MEGF9 TMEM41A MYO1F TRAF2 WWP2 RTN3 ZZZ3 VCPIP1 RAD23B ST3GAL2 QKI TSPYL1 HAUS4 METTL2A TBC1D14 PHF12 RNASEL SP4 MAP3K3 RPUSD4 SCP2 NKAP GIMAP7 SRSF10 ZDHHC4 WDFY3 IL1R1 NR1D2 NUMB TLR8 GATAD2A PIP4P2 TAF9 PPM1A NUP98 H1-2 TDP1 TARBP1 RAD50 SVIL TMEM203 OSTM1 MAP2K3 DCAF16 GAPVD1 FHDC1 FKBP3 MAP1LC3B2 NOP14 RAB11A FHIP2A YWHAQ NOP2 EXOG RXRB DGCR8 TLR1 LYN FMNL1 RPS7 ZNF438 UNK TNFRSF1A WDR26 ZNF775 R3HDM4 MED24 TOE1 PACS1 ZFP14 WBP2 MCPH1 HBP1 LANCL1 MAP3K5 MSN ZDHHC18 EXTL3 DNAJA3 PPM1G RIN3 SMAD3 TAB3 STAG2 H2AC18 RRM2B KIAA0040 MGA UNC119 PPP4C PDAP1 SLC30A4 PHC2 WBP4 GPAM LRRCC1 P4HTM LGALSL UBE2H IQSEC1 SFMBT1 CRK URGCP HDHD3 ZNF512B UBE2R2 ZNF514 UNC93B1 SPG11 KDM3B GNB2 TMEM109 PYCARD MIOS CR1 FOSL2 MORC3 ELL ZNF101 VRK1 EIF2B5 ZNF343 XRCC4 RPL18 FBXO25 KDM6B SH3RF3 MRPL32 NBEAL2 RAN DEDD2 NAP1L4 RAB35 PLEKHG3 SNX5 TNFSF10 SYTL2 SP140L TSG101 ZNF416 RHOT1 GLT1D1 STAT5B IMPDH1 NECAB2 DAZAP2 TSEN34 RP2 RPS6 RNF149 GAB2 PWP1 YIPF3 PPP1R15A PURA ITPRID2 PARG STAM2 ZNF827 HNRNPH2 PLIN3 ZNF761 UBE2B LMAN2 MTMR6 PELI1 RECK IKBIP FRAT1 ELP4 STXBP2 DCTN4 RABEP2 SLC24A1 POU5F1 HCAR2 DEF8 EXOSC10 SDCBP KLHL21 SRRD SBF2 TOM1 SLC9A1 SNX13 NCOA2 ZNF552 SETD1B SPAG1 SIRPB1 TUBA4A YPEL5 PTCD3 WDR43 ZNF562 THRAP3 LYRM2 MAP2K7 MAGOHB LATS2 RPS4Y1 OCIAD2 NIP7 RFC1 NEDD9 NLRP12 SLAMF6 SMARCAD1 RRS1 STAU1 RAB31 KDM6A NOP56 SLC25A15 YWHAH GLS OAZ2 SLC45A4 PLB1 TRAPPC8 IL6R THUMPD3 H2BC18 SPI1 MLX GRB2 VMP1 MAPK1

Column: 41598_2017_15221_MOESM6_ESM.xlsx-GlattOut-Unnamed_147
Caption: The constructed network contained 21**5**  Supplementary Table 5
Genes (409): RNF170 WDR43 TPRG1L GMFG TLK2 HSPA6 WBP2 PA2G4 MYO9A EXOSC10 GNA15 RALBP1 PHTF2 ZNF485 TMF1 SPPL3 PPM1F NLRP6 ZNF586 MAP1LC3B TRIM32 LRBA MCTP2 RASSF3 EXOSC2 TMEM167B SMAP2 KIAA0232 ZBTB35 PYGL IL17RA ZMYND19 TCEAL1 SLC71A1 DCAF1 HRH2 MRPS30 PCYOX1L DIMT1 NOL11 TALDO1 NFAM1 ITGA5 MKNK1 RAB2B TNFSF10 RHBDD1 RFX7 NAA15 CSF2RA SESN2 HADH ITPK1 URGCP MBP CKAP4 RRP15 TSR1 RFX5 NUMB ZMYND11 TOR1AIP1 UQCRB MINPP1 NSMCE3 SRRD EPS15L1 HNRNPK TNFRSF1A MIDN WAC DLG1 PINX1 ZFP36L1 TRUB2 HCLS1 HINT3 PHF12 SLC12A4 SOCS4 PLXDC2 ZNF709 UBR2 EML4 SDCBP DDB2 DCP1B DENND3 UBE2B TOMM70 LRTOMT H2AC6 SERINC1 SNRPD2 ZCCHC17 UBE4A SPI1 RHOG IL1R1 IP6K1 RPS27 PELI1 ZHX1 FYCO1 MBOAT7 MAPKAPK2 KLHL21 OXCT1 TSR2 LIN7A PHLPP2 OTUD4 HCAR2 SLC35D1 PLCH2 SMC2 TANK RXRA RBM19 SEC14L1 CNOT12 RNF146 ZNF862 LBR TMCC1 GCLC DCAF17 NFYA TPD52L2 FGD3 KAT8 NFIC LIMA1 MCCC2 SATB1 SIK3 H3-3B MICAL1 CREBBP TAOK2 PEX1 LRRC40 LRPPRC RPF1 LRG1 SNRNP35 RPL18A TP53INP1 WDR59 STXBP2 PER3 SYNJ1 PRPF39 STK3 SUDS3 IL10RB RPS6 ST3GAL6 GCA TUBA1A WAS RAP1A IL18RAP USP32 FOXO3 PPP1R3B YARS1 MACO1 MPZ TXN PSMC1 MIER1 NUDT16 RYBP DROSHA TNFRSF1B SHOC2 TRIOBP VWA5B1 PPTC7 LPGAT1 VMP1 TAF6L SNN RPS29 SELL ZNF607 LBH MEGF9 WWP2 ZBTB1 NUP98 GAB2 IL6R YTHDF3 LATS2 MAK16 VPS36 QRICH1 SAP30L IPO9 MBD2 ZBTB40 TIMM22 MPZL3 TRIM16 NLRX1 ZNF14 GRINA GFER TBC1D14 SPOCK2 RNF130 YPEL5 DPH3 PKN2 SIGIRR PPIA SLC43A2 NRBP1 GNB2 ADGRL1 PPP1R12A USP14 MAP3K4 KMT2E TRIP11 DDX18 TDRKH STAT5A FKTN KAT6B YIPF3 TFDP2 GDAP1 FRAT1 OAZ2 N4BP2 STAM2 MSN USP16 NCOA1 SLC22A4 ITGAX OSTF1 E2F3 NAA30 TRIM4 DNAJC3 ZNF554 DIP2B NAA25 NCBP1 HBP1 ZBTB34 RECK PAK2 NUDCD3 GRB2 SIGLEC9 PHF10 EIF2B5 MTMR3 SPG11 PDIK1L NFIL3 SAMM50 PRR14 XPR1 MAP4K5 UCKL1 PHB1 MATR3 NCSTN RAB8B UBN1 MAP4K4 PNRC1 PIK3CB RAB21 RAB5C EPHB1 SPIN4 MAB21L3 FPR1 PDZD8 USP47 MOCS2 TMEM229B SUSD6 F11R IFT54 GNAI2 TCEA1 RPN1 ZNF175 USP8 VASP NGDN ZNF117 PFKFB4 MRPS9 RASGRP4 TMEM71 IMP3 ZNF91 XPNPEP1 NUP205 RNASEH2C MRPS25 KDM4B RAB1B VTI1A SKA2 ELK4 RPS20 MYO1F RNF19B WDR45 MTFMT PPP4C MOB3A PLB1 RAB7A RPS27L MARK2 PAK1IP1 MRPS33 KIF3A FMNL1 HGH1 TMEM109 SOS2 SIPA1L2 UXS1 CREB3L4 CEMIP2 SSBP1 SRFBP1 PPP1R10 MRTFB RUNDC1 RP2 GNPDA2 LYRM7 TRIP12 STK38L LRRC4 UBE2R2 SIRPA RPS6KA5 NRBF2 RAF1 MMACHC EPRS1 PI4K2B PELI2 PAN2 TMEM59 LTBP2 PLBD1 UBR1 NDEL1 RAD23B ITGAM PIK3R5 RUVBL2 ZNF804A TFE3 MIS18A TUBG2 RPS19 USP9Y NBEAL2 UBXN2B VPS8 RAB2A OGFOD1 KCTD21 SLC25A25 PCID2 XPO4 SEMA4B ZNF286A RCOR1 TOP1 NOP56 NAA40 PXN GPN1 OSBPL2 HNRNPH1 PHC2 ZNF550 FRMD8 FLII WIPF2 TAB2 ZNF600 MEFV NPAT SVIP PDPK1 NPEPPS MDH1 SMG7 SPAG9 KRR1 PPP3CC

Column: 41598_2017_15221_MOESM6_ESM.xlsx-GlattOut-Unnamed_149
Caption: The constructed network contained 21**5**  Supplementary Table 5
Genes (401): FPR1 PRKAB2 PTBP3 ZDHHC18 RPS4X PGLYRP1 SPOPL STX3 PIK3CD N4BP1 USP3 MTR RABEP1 FAM120A PES1 SUPT6H H3C4 PDCD10 MAN2A2 MECR RAB22A RBM22 GSPT2 SRP68 ZNF32 ERAL1 GOPC PIP4K2B WIPF2 ZFAND3 NCF2 IMP4 MKLN1 RAB5C UTP23 PECAM1 NIPAL3 PPP2R2D RASSF3 WDR74 RPS7 HSPA1A NIP7 PRKCQ NFIL3 RNMT SLA TAX1BP1 ZC4H2 EIF2B5 SRA1 TPP2 STK35 MDH1 DENND4C PLXDC2 XRCC5 PEBP1 FOXO3 TNFSF13B ZNF383 OXSR1 PILRA DNAAF2 TFE3 ZSWIM6 MTMR10 NRBF2 SIPA1L1 PLXNC1 ST6GALNAC2 NNT SIRPD SRSF8 PELI2 UBAP1 LMTK2 KCTD2 NCBP1 ELK4 SUPT16H MCM3 TNFRSF1B PHF21A PIK3CG DCP2 UBTD1 YIPF3 MKRN1 TRIM59 PHF20L1 LCK XPO6 PRKAR1A SAMM50 ZNF649 ITK MRPL46 PHF2 NOL11 EXOSC2 GSK3B ZC3H3 NKIRAS2 MRPL39 YTHDC2 ZYG11B NCOA2 LYSMD4 MAP3K2 PIBF1 SF3B3 IFITM2 RNF26 UFD1 UBR2 NPLOC4 SDR42E1 USP32 MRPL1 SLC16A3 NOP58 MTRR MIS12 MOCS2 LATS2 GNAI2 OXSM MALT1 GMPR2 UBXN2B RGS14 TNPO2 RIMKLB DENND5A SLC7A11 HAL ERCC4 KDM5C IL6R H2BC18 FMNL1 FRAT1 DDX19A CYRIB IP6K1 PLIN3 MTHFS WDPCP NUFIP1 NUDCD2 RGL2 LRBA OSBPL2 MAPK1 SF3B6 PXN USHBP1 LPXN ZNF592 SSRP1 ZNF146 SUSD6 PDIK1L NOL10 MANSC1 ZNF675 YARS1 GIMAP1 EIPR1 TC2N SHOC2 KIF3A RCC1L NUP133 NUP214 TRIM13 ZDHHC3 ZNF568 XPO4 SNRPF MTBP STARD5 RETREG2 PFKFB4 PPP1R15B BLTP3B STARD10 WDR26 SOAT1 CMTR2 GABARAPL1 H3-3B KDM4B PIGW RHOH MAP2K4 WDR20 TP53INP1 NFAM1 CRLF3 FAABTP TTLL3 YKT6 PCSK7 GOLGA2 SHISA5 DCUN1D4 NIN PLEKHB2 HSPA6 NIPBL ZBTB5 TMEM59 THOC5 NAPEPLD RTN3 LMBRD1 SPI1 SAMD4B ZNF25 KLF3 PAAF1 MRPL9 ZNF641 WDR4 TCTN3 NT5C2 SLC25A36 TRIM39 SLC25A38 NAA35 RNF146 TFB2M CDC50A MXD1 GPSM3 RTTN KDM3B TUBGCP3 RAB7A STK25 KIFAP3 TALDO1 NUMB PPIP5K1 GAB2 TTC27 TPD52L2 SLC38A1 MAU2 RPSA TRAPPC8 STAT6 TGFBR3 DNMT1 TMEM127 RBBP5 WBP2 OCIAD2 PPP4R1 SLC26A11 FLI1 UFL1 SOD1 GNB2 IL1R1 NCBP2 SEC22C SOS2 MAEA TLR4 RCN2 SQOR STAT4 ZNF91 DDX24 PACSIN2 RALB RO60 KIF3C NOLC1 MRPS21 PLPPR2 RAB1A ITGAX RRM2B SMARCAD1 STAG2 ZFP30 RHOG VCPIP1 PIGL RPS23 TNRC6C SIK3 PRKCB ITPRIP VPS13A SLC10A7 SPG21 MAPK13 CROT TAOK3 HCLS1 SMG7 FAM53C WDFY3 GNL2 PAM MRPS2 CSTA RRAGD RTN4IP1 SDCBP RABGEF1 MEF2D NR2C1 POLR3D SDR39U1 UBE2G2 S1PR1 DIS3L KAT8 CKAP5 UGGT1 PRRC2A FTSJ1 PRKACA TXNDC12 MMP25 PPP1R10 STAT5B TULP3 TUT7 MRPS30 DSE GEMIN4 TBC1D23 TP53I13 TRAPPC2L POMGNT1 IFRD2 VMP1 MKNK2 TYK2 FOXO4 LTBP2 MBP UBE2B MAP3K5 TCIRG1 PHC2 RRAGC ENTPD5 SLC19A1 REXO2 VPS45 P2RY13 ZNF320 MCCC2 UROS PITPNA LRIG1 TRUB1 HIRIP3 IST1 EXOSC10 TAF7 PI4K2B TBC1D10B SESN2 IL1RN LRTOMT DGCR2 TSG101 SPOCK2 RARS1 LTV1 RAP2C UBA5 GDI1 TMEM229B PLEKHM1 H2BC12 ZCRB1 MAML1 VAMP7 GIMAP6 MTMR3 XPOT SELENOI STX5 MSL1 TRIP12 ZC3H11A SCAF11 STXBP2 UXT EIF1B OSGIN2

Column: 41598_2017_15221_MOESM6_ESM.xlsx-GlattOut-Unnamed_151
Caption: The constructed network contained 21**5**  Supplementary Table 5
Genes (380): KMT5B MSN VASP STX11 PLP2 RYBP FAM53C TOR1A TGFBR2 TMEM128 TMEM134 PTGS2 PIBF1 NRBF2 RUNX2 EIF3B PNPLA2 ITGB7 PRR13 PAIP2 PTPN4 THRAP3 FRAT2 WDR45 GOLGA8B SART3 RAD1 OGA VMP1 KATNIP TLCD2 TADA1 RPL13 HNRNPH2 TIPE2 RASGRP1 WDR4 PRDM8 IFT54 VPS13C GPX7 METAP2 BUD23 PTAFR ZNF569 SEC14L1 TBC1D3H RXRA TIMCC NCOA4 H3C4 RNF26 MEF2D IL6R TDP1 RP2 SEMA4A MYO1F MAST3 KPNA1 PINK1 UBE2B NOP2 PDLIM7 TLE3 TRIM37 TTC3 ZFYVE21 ZBTB7B POLE3 ICE2 ZNF70 SMARCAD1 SFT2D1 RRP1B MLH1 TRMT1 DCUN1D5 MCTP1 TCTN2 NEMP2 PHB1 PJA2 SLC35A2 ENOPH1 HMGCR URM1 PAK1IP1 PELI1 STARD5 FTSJ1 WDR46 NAA38 MESD MAP3K5 UBE4A MYL6 MKS1 SMARCAL1 NPEPPS TRIP4 PM20D2 NLRC3 HCST TSPYL4 PLAUR WRNIP1 H2AC18 PIK3CD SSH2 LSG1 FMNL1 ULK3 PSME3 ZNF563 GPAM PRR3 KLF12 SIPA1L1 PPP4R2 UTP14A RPS27 MAP1LC3B SLC12A6 MAP2K3 FUT7 NOP14 DHX34 TGFBRAP1 H2BC18 GTF2H3 RPS4X SH2D1A PAM DLG1 ZNF568 MRPL1 RABL3 SLFN5 ERCC5 PIK3R5 NUMB IFITM2 PDE12 STX3 NUP50 NIF3L1 TOR1AIP1 TSC22D3 DDX3X TRUB2 ZNF782 ZNF600 EXT2 MDH1 LHFPL2 STMN1 EIF2B5 FURIN YPEL3 LTV1 MRPS30 PPP1R3B NVL RAD54L2 COP1 SNAPC5 UFM1 STXBP2 LMO4 EXTL3 NOP58 NSMCE4A PITRM1 DGAT2 PAFAH1B2 ITCH RAPGEF2 WWP2 WDR11 TOPORS PHF20L1 RAB21 ZNF124 PDHX MAEA RNF135 MAP3K2 TOE1 NCSTN DNAJC19 SLC35B2 HECW2 FOXO4 NT5C2 RGS19 KIAA0232 YTHDF3 KMT2E PORCN ZNF570 SOD1 GOLGA2 TALDO1 ZSCAN12 MPZ GFER RRP15 DNAJC3 TNFRSF1A GAB1 DNTTIP1 DCTN4 MED16 USP4 SH2B2 MXD1 GNG10 IRAG1 PTPRCAP PACS1 GLT1D1 TBC1D1 GSTCD ZFP36 MTHFD1 HMG20A MRRF ZNF84 MRPL9 PPP1R8 TANK IQSEC1 ORC5 OPTN UROD DDX47 P2RY13 RASGRP4 ZDHHC18 EIF2B4 PIP4P2 RB1CC1 RNF149 THOC1 TASOR UNC119 VRK1 SIRPB1 STAT3 PFKFB4 ZFAND3 NUP133 RPS6KA5 KDM6B TRAPPC8 NDC1 STK40 DPH7 RRN3 CRTC2 RAC1 TYK2 ULK1 RNF111 GPN1 GAB2 REPS2 SUPT16H UBR2 NOL10 NAT9 YEATS4 GLOD4 LIN7A ETS2 ZNHIT6 MNDA PNRC1 SCMH1 NOL11 OSBPL2 KDM1A TBC1D30 TDRD3 WDR26 PMS1 SHOC2 SLC25A46 ITFG2 EXOC6 RASSF3 RPS4Y1 CLASP2 SPI1 SRSF8 SLC25A36 PHF10 GIMAP6 FXR2 GOPC PGAM1 RASSF2 LRP10 NPM1 STK25 TFE3 CTBS PLXNA3 ZMAT5 WBP4 PLCG2 MAP7D3 UBXN2B SETD1B UBE4B FAM91A1 GMFG TP53INP1 SLC9D1 WIPF2 TTC39B USP13 URGCP KCTD2 NDEL1 SSH1 INTS6 MAP1LC3A SYNCRIP MTR MARK2 YPEL5 TNNI2 OSGIN2 SMAD3 TXN SRSF9 ZNF146 ZMPSTE24 SOS2 LMNB1 NUAK2 SLC2A4RG TMEM181 ZNF32 RPS8 RTN3 MRPL32 GEMIN6 RAD50 PHF23 SCYL2 SLC43A2 MCM3 PPP4R1 ZNF106 ITPRIP PLXNC1 FBXO21 HSPA6 MOB3A NCF2 TRIP12 NAF1 MNAT1 ESYT1 CSF2RA USP32 PPM1A NCBP2 TELO2 SLC25A25 NR1H2 LTBR ZFX RBMS1 ST3GAL6 MAP1LC3B2 POGLUT3
